Gene lists read by software from the paper's tables and supplementary files (Rummagene). Names were converted to human gene symbols, whatever the organism studied; row order is not kept.

Genes (2138): ISG15, RNF212, OVCA2, CDKN2A, CRTAM, ABCD4, PIP5KL1, KRT84, CLRN3, CACNA1C, GPRC5C, CAV3, PRAG1, EPDR1, OR5AC2, PSG6, GCFC2, MOK, OR14I1, TTC5, RPS11, NIBAN3, KLF1, PARP8, FAM162A, EPS15, ZNF492, SIGLEC12, RAET1E, KCNJ18, INO80C, CDK10, MUC17, CLTCL1, RPL22, NPLOC4, UBE2S, FOXD3, PCDHGA7, C19orf18, TARM1, LGALS4, SAMTOR, TBCA, DNA2, THOC1, OCM, RPS27L, RSL24D1, POTEH, ANKRD54, OR5P2, ATP6V1B1, BPIFB6, PTGES, SDK2, SPDYC, TRIAP1, SCNN1A, HDGFL1, RCAN3, SHISA3, CCDC66, PTCH1, KRT77, ZNF45, MINPP1, GNA15, C21orf58, CRTC1, TTC32, OR51L1, ABCD3, SLC67A1, PRR5, CTNNA2, RNF38, DNAAF11, RPA1, CCL23, DDI1, LYZL2, MRPL30, OR1B1, DIRAS3, RPS27A, LRRC30, PCDHGA12, HTR3B, BRICD5, HOGA1, AFG2B, CASP5, PSMC3IP, CHRNE, ENPP7, H1-2, NLRP10, LMAN2L, GALT, BLZF1, IFT22, ARID5B, SH2B2, NPC1L1, S100A7, WDFY1, VPS50, TMEM182, GTPBP4, FUT6, DNAJC3, MORN2, MFN1, EPHA4, NBL1, LAIR2, SHBG, ATN1, PSMC2, OR6F1, PYROXD1, ATP6V1F, TBCB, ATP5F1A, TUB, SLC24A1, PDE4DIP, DALRD3, ADAMTS17, BBS5, NRG1, LMCD1, KIF2C, SCN10A, OR4Q3, GFM2, GALNT13, NDUFA12, TTLL2, OR9G9, DYRK4, KIAA0930, NAPB, PTPRC, CH25H, KRTAP17-1, GPR174, DTNB, ANXA13, TRUB2, MUL1, PSPN, GBA1, ACHE, CLSPN, NXNL1, NT5DC1, TNIP3, RASA4B, ETFB, EXOC7, ACKR5, GLRX3, ABLIM1, KIF6, CDC14C, GALNT1, OR8U3, NKX6-3, LMAN1, CCDC89, DHRS4L2, CNN1, CELA3A, KRTAP1-3, FRMD1, PRAMEF1, WDR81, OR10G2, ZNF350, CPED1, SLTM, TAS2R30, TP63, DOCK8, NANS, FASTKD3, IL17A, UGT1A1, OR8B3, CTRL, HCFC1R1, FIG4, IDO2, PPIA, ZFAND1, DAOA, NIP7, DHODH, ZXDB, PCDHB12, EMC2, TMEM167B, MXRA8, SPTBN1, ZNF724, DEF6, RGPD2, PLPP2, SERPINB13, KCNMB3, TMEM42, UGT2B28, CRYBG2, ANKRD7, NOBOX, TUBA3E, RBM34, TRIM77, OXSM, RPL37, DLG2, C1orf105, H2BC1, SMC1B, KHDC1L, SLC7A2, HJURP, LRIT2, DAD1, LDHAL6B, CDH26, BUD23, KLHL6, TEFM, PDE6H, ABL2, MICOS10, MED29, ADAMTS15, ADCYAP1, DYRK1A, NSRP1, XKR4, SDAD1, KANK2, MIA, PPM1A, CHMP3, SLC43A2, FXYD5, CHCHD4, OR4C11, TTC39A, LENG1, ATF6, RAD51C, CSTF2T, GLTP, SPECC1, PDE4D, OPA3, IFNAR1, ATG14, KLHL9, RPF1, COMMD3-BMI1, TMBIM6, HNRNPA1L2, SWSAP1, MPV17, SRP9, SCN1A, RGPD3, OR5M3, FABP4, CHCHD2, SACK1A, GPRC5D, DNASE2B, SLC13A5, SRSF12, APOBEC3C, NCF2, LILRA2, KCNV2, ULBP2, CYP2B6, MED1, MT1F, SPOUT1, C9orf78, BTLA, MYL1, ZNF670, PDE1C, SLFNL1, H4C6, PECAM1, OR51F1, AGBL2, TYW3, LMO7, QTRT2, GHR, ACVRL1, MCEMP1, CBR1, ASH2L, HMGB4, TAGLN2, SERPINA9, ZNF90, KRTAP3-2, DEGS1, GLIPR1L2, CCDC97, LSP1, NDUFS6, OR10A2, IL1RN, KRT72, GSTT1, GMCL2, CEACAM18, DPPA5, ZNF587, SEC14L6, FBXO15, MATN4, PTCHD3, MYOC, RBM7, CAPN3, HPSE2, DOK7, DPP10, PUM3, MTPAP, APTX, CSTF3, CR1L, SGCE, APIP, OPN1SW, IPO7, SOCS2, USP54, KRTAP4-8, TBCK, ULBP1, GPR150, PCYT1B, TRIM6-TRIM34, UTP14C, CSHL1, SLC35G4, NAP1L5, MC5R, RBM42, BTD, RBX1, RAB5A, DEFB1, MST1, ANGPTL8, BCKDHA, ADH1A, CCL21, PSMB11, MMAB, BRK1, TPM1, SPATA31D1, HLA-DRB5, AHSP, ARRDC5, MCF2, HTRA2, SMCO2, LZTS1, FCRL4, PKD1L3, CABS1, NAV2, SUCLG1, TDRD12, SNRPG, OR6N2, VPREB3, IFRD2, IFNL2, MRPL18, SIRPA, PLA2G4E, H1-3, SLC6A12, KRTAP4-2, CLEC1A, IFI27L2, OR1E1, NUP210L, HIF3A, GNG8, CHCHD1, CD200R1, IGFALS, CLCNKB, TSPAN16, QPCT, IDE, KSR2, STK31, TRIM67, RANGRF, CES5A, LGALS9, CHL1, NGEF, SPATS2L, PITRM1, RIPPLY2, AKR7A3, ASB11, BNIP2, TIGAR, ERMN, WDR27, IGFL4, HSD17B3, RGS3, AMN, ZNF414, ZNF430, CYP4A11, SCGB2B2, STK24, DEGS2, RITA1, ASAH2B, ATAD5, TMPRSS6, COQ2, ZNF705A, NDUFB6, FCGR2A, KRT31, SPINK4, TIMP3, ANXA9, VPS33A, CMTM3, RBMXL3, DARS1, H2AC1, RPIA, PDE1B, PMEL, TAS2R5, XDH, TBC1D14, MEI1, TCP10L, OR10G7, ACADVL, LHFPL3, KRT32, ACSS2, ZNF675, CWF19L2, NUP42, PCSK9, DSE, PRDM2, IFNE, DYNLT2, CRIPT, SPRYD4, RHBG, TUBAL3, PITPNB, FCGR3B, SRP19, MRPL27, GRIA2, ZNF799, MAPK15, XAF1, PRPF4, CYB561, ZNF257, OR6C75, TIMD4, DBT, SLC38A6, SPARC, MED8, IFIT3, WDR4, FOLR3, ACSBG1, ECM2, HRG, PCDHB8, CCDC88C, FSTL1, SPINK5, DNASE1L1, NRTN, PLCZ1, KLK1, CDK19, GPR142, CELA1, H2AC13, VHLL, NOP10, EXOSC9, PRSS16, CGB2, ZNF555, CD46, DDX52, ESS2, ARL1, IGHMBP2, SDR39U1, C5orf22, RFX4, OOSP2, STON1, PCGF1, FCRLB, MYEOV, USP39, ANKRD26, ADGRG1, APOA4, NINJ2, CYBA, IRS4, CHI3L2, TLR8, GTF2H3, P2RX6, GARIN1B, FITM2, PCNT, WDR64, TDRD5, CRABP2, CHMP1B, PGRMC1, RAD23B, NCR1, SLC22A6, CHRNB3, ARHGAP12, CKS2, L3MBTL1, C8A, HCAR3, NUDT21, FAM25A, PIP4K2C, ZNF735, TSPAN31, DEFB127, CIITA, WDPCP, CHMP4A, APEX1, NAPSA, OVCH2, CHURC1-FNTB, ANKZF1, ZNF267, KDM4C, PCDHGB4, MYSM1, EXOSC10, DNTTIP2, RUNX1, SDC4, GCA, KCNJ13, LNPEP, LOXHD1, PSG5, CPLX4, RBP5, ZNF99, SERPINA2, PRSS55, CNTNAP1, KRTAP4-7, HOXC11, TLE3, UPK1A, RGS10, PRSS1, AASDHPPT, VAT1L, COQ3, MRPL1, SPTLC3, ZBTB20, SIGLEC8, CRCP, OR4K1, DDX55, STMN3, RHCG, SRARP, GLOD5, STIP1, LMOD3, KLRC2, RASSF2, MRPL52, FOXP2, NUDT10, RAB6C, CSMD3, FABP2, DCP1B, MPPED2, LCN6, CFAP43, TAF3, CFAP95, GTPBP3, LRTM1, TCF7, COX6A1, ENO4, MUC20, TMEM38B, PCDHA12, RESP18, GFPT2, KLHL41, SH2D2A, HOXB7, PYGO1, C2orf81, GAPDHS, GJD3, MOBP, IPO11, PIRT, SRD5A1, GABRA4, SEL1L2, HAS1, GUCA2A, POPDC2, CCDC107, DRC11, SYPL1, CLEC18B, PEX5, PHTF2, AKR1C1, P3H3, KLRC4, H1-10, POLD1, MRPS30, DMAC1, TGM6, CTRB2, LSM1, PLA2G2E, MAG, PTPA, CR2, ACP1, ETFRF1, HSD17B7, PRKCA, EPHA10, ZNF324B, NPSR1, RFPL3, GABRB3, SKOR1, TUBB2A, CLCN6, MAP4K4, KRTAP7-1, DDX50, ZNF423, FAM90A1, OR10K1, SLC22A10, CHRNA1, MRPL34, NAV3, PATE3, KRTAP5-5, ENPP2, CD101, MTMR10, SCGB2A2, NUBPL, GNL2, KAT14, KLHL38, F10, RNASE11, AAMP, C15orf40, ZNF432, DNAJA4, TFPT, SEMA3A, UBAP2, UBE4A, RPS24, TNFSF15, MIF, SELENOT, RGPD5, TRPM7, LZTFL1, NLRP1, RETREG2, PARVB, USP17L7, ABHD5, AK3, APMAP, RBM48, FYN, PDE6D, ZNF763, RANBP2, IFNA13, HABP2, RUVBL2, BHLHA15, UPP2, KRTAP22-1, LCTL, PANK1, CCDC134, ALG3, MTO1, CDC50B, PLEKHN1, CDC45, GATD3, TSPO2, SPEM1, IL37, DEFB132, IER2, FOXN1, VMO1, TRIM64C, MRPL48, GRIA1, ZNF385B, RNF220, EXOSC7, STX18, AQP8, PGD, NOL12, SPACA7, RPL41, DEPTOR, PRSS3, CSN2, ALOX15, DNAJC12, LOC102725191, DBI, GSTM2, CDH15, CHIT1, CWF19L1, ZWINT, OR8D2, ITGAE, PTX4, LGALS9C, AP3S1, SNRPB, KRTAP10-10, SLC22A1, NPR2, MUC19, ZNHIT3, MIA2, OR5P3, LCMT1, OR2T27, FCGBP, HNRNPLL, OR5A2, CLDN17, RHOT1, NAA40, FGA, RBM14, MGP, PRUNE2, KRT8, BDNF, CFHR3, CORO2B, MIGA2, RPL30, OR52H1, CST1, RGPD4, PDE3A, HYPK, SLCO6A1, RNASE12, TUBB8, FAM163A, ALOX5AP, NLRP5, SEC13, MVP, RSU1, TIA1, RRP8, KRTAP3-3, NLRP4, RAB36, HMHB1, HOXD10, GADD45G, ADPRHL1, GPR162, RPL27A, DBNDD1, CYP2J2, DMKN, PTCD3, RPL13A, ALG13, FTSJ3, NOC3L, CXCR5, TOLLIP, CEP41, IFT38, OTOL1, NOPCHAP1, NPVF, NUP160, MGMT, CHCHD5, NDUFV1, RPL7L1, GZMB, ATOX1, CLEC17A, DRC1, HAAO, GOLGA7, TP53I3, TTC14, DHRS7, GLB1L, PCIF1, TAL1, DOK3, ALPK3, ANAPC5, PDE2A, ABITRAM, PGAP1, POLR1A, PDE1A, TAF15, ALDH8A1, NCOR1, ADGRE3, NAALAD2, PCARE, WNT16, UGP2, RO60, AMZ2, KRTAP1-5, ENPP6, ODAM, MEA1, ZCCHC9, NUDT6, APOA2, CDHR3, CPLX2, KRTAP4-3, RPS25, OR51B6, KCNJ11, MYL11, CEACAM1, OR6K6, COA7, OR8H1, CD2, GPATCH4, MSH4, WNT8B, PLEKHG5, DEPDC4, INSC, MUSK, SIRPD, PXMP4, TIPRL, ZNF721, AKR1B1, CHCHD3, POLG2, CA9, BTN1A1, OR2F2, OR2T34, APOA1, TWF2, ECH1, TMEM161A, FKBP9, XCL2, POU1F1, KRTAP9-8, H4C4, DHDH, CRISP2, MMP8, SPATA13, KHDC4, IMPDH2, MTMR6, PKD1L2, CST7, CFAP91, LECT2, ALPI, ENDOV, FAM187B, ARFGAP1, GPR146, SLC12A4, PGC, BICD1, PON3, TVP23B, TRIML1, TERF2IP, PDCD7, ROBO4, CASQ2, IRX4, TPTE2, HOATZ, MMP20, JMJD7-PLA2G4B, PDCD1, E2F4, CNTN1, DCP2, RPL10, CD63, CLP1, SPACA9, ACTR3B, TATDN1, SPTLC1, BAGE, UNC80, FCN2, IL32, KIF11, ARIH2, LAMTOR5, CRBN, WDR90, NPS, TRAPPC4, VSTM5, PSG3, GJB7, KRTAP10-11, GLT8D2, RGS4, SMYD5, ZNF138, IZUMO3, RSPH4A, NAA11, GUCA2B, ENTPD6, MFAP4, UTP3, ZNF219, NBPF10, ZNF440, MT1X, HAUS1, TAT, COPB2, SEC11C, SNF8, MRGPRG, RPL10L, PPA2, ZNF232, SOFU1, NMRAL1, KRT79, ERCC4, ANAPC7, RCAN1, UHRF1, FAM13A, FAAH2, CISD1, STEEP1, SEMA3B, ECM1, RCSD1, LGALS1, C1QTNF9B, RSPO4, KRTAP2-3, RETN, CES3, YY1AP1, MPHOSPH6, ZSCAN5A, SART1, GATC, GGPS1, CHRNG, EIF3F, POLRMT, DMP1, RUVBL1, SPAG5, LSM5, IKZF5, HPX, EXPH5, STMP1, C1QTNF6, MESD, UNG, PTK6, EDEM2, GPR35, OIT3, ALOXE3, ORC5, CHD4, NOD2, UBXN8, FYCO1, AWAT2, WFDC9, MRPS12, SHH, EZR, RBP7, TK1, HDAC9, SOD2, SCAPER, CPSF2, ZNF165, PBOV1, ADAP1, REC114, SNAI1, IPCEF1, KIAA1210, STAP1, STK11IP, MSH6, LILRA4, RNF31, EIF2AK1, TGFB1I1, MTFMT, TDRD3, ARPC2, ADH7, PTAR1, MUTYH, OR52E6, AKAP8L, TUBA4A, PMS2, UTP6, GOLGA2, ARHGEF2, FGFBP2, NOX5, MYLK2, POLR2E, MACROD2, LILRB2, SNRPE, TUBA3D, CLEC4E, TYROBP, OR9I1, HNRNPCL2, DYNLT3, ZNF283, OR2B11, TM4SF20, ANG, PSMA6, IL22, SLC6A18, OR2T6, ZNF519, IFITM1, RRP15, LSM8, SLC25A4, CPEB4, DNMT3A, LIMCH1, EVPLL, GNLY, BSCL2, KRTAP2-1, ZNF653, MOCS3, MCTP2, CENPM, SRSF5, PYDC2, OR8J1, OR10A6, HEBP1, ZNF280B, C5orf47, PDGFB, HNRNPCL4, IL12RB1, RNASEH2A, GPR119, STC1, MRGPRX2, SREK1IP1, C20orf141, ZNF273, SULF2, MLIP, H3-4, FEZF1, DNAJC18, KRTAP3-1, PLVAP, HLA-DQB1, NUP54, VSIG8, SMC3, NUCLEOLIN, YIPF6, SIGLEC6, EIF3M, ANGPT4, GLOD4, PSD3, NOXRED1, ZC2HC1A, GGA3, TOMM7, PEX39, UTS2, OR56A3, SPATA22, PIK3R1, GOSR2, POLB, SYCE1, OR52N1, REM2, SLC2A11, C19orf33, CUX1, CDC23, ANXA2, SLC25A17, VSIG4, SLAMF8, ACTL9, USP14, GNAI3, SF1, KGD4, ZNF844, PRTN3, TAS1R2, RPS12, OR2AT4, KRT6B, DDX49, NT5C1A, MYBPC1, TGM1, XCL1, PCTP, UNC13C, SNX5, KRTAP10-2, PAEP, CCDC138, SERPINB7, SCRN1, IRGQ, KRTAP5-10, YKT6, TRAF3IP2, CLEC4G, OSM, FBF1, OR6C74, CDA, CCDC9B, UMPS, HOXC6, HYAL1, IKZF3, TPPP2, TMEM196, ME3, OR10G9, PARP9, ONECUT2, RBM22, PPP1R9A, MAP3K7CL, OR5M1, DCX, SH3D19, NMUR2, GK2, THTPA, CABP1, RNF145, GNG11, SLAIN2, STXBP4, INSL6, TCN2, RIN2, KIF15, EFCAB7, DKK4, RRP9, PLA2G2F, RPL15, ZSWIM2, SUN1, DDX5, ZNF680, KRTAP5-8, DNAJB7, SMAP2, SPMAP1, H1-6, TPSD1, CYP2D7, OR10S1, SAMD4A, PRSS57, APBB2, GRIP2, UBXN11, DEPDC1B, MRPS10, TFF2, CIMAP1A, OPRM1, PET100, GLA, MADCAM1, ULBP3, LIPH, HMCN2, AGAP5, MRTO4, CAPNS2, PTPDC1, TRIM71, OR2B6, CENPE, GH1, UBE3A, SEMA3D, ZNF473, USP8, FGFRL1, CRYAA, RAD9A, C1orf174, SLURP1, DUT, TECTA, GLDN, KIT, LIMD1, CYP2F1, LRP12, MRM2, ALG1L2, TYW5, SRFBP1, OR5H6, NANP, GTF3C3, ETHE1, KRT80, TMEM94, IL17F, NRAP, XAB2, TFF1, MOS, SIMC1, MRPL2, ATP5PO, OR13C9, SLC28A3, CSTPP1, LRRC31, FES, SLC3A2, C10orf62, TRMT61B, RBBP9, DDX46, HCRTR2, PSAP, IQCB1, CD72, HDDC2, RPL10A, PRSS38, TAS1R3, DCN, RBM19, PHAX, TRAPPC12, KCNH8, CHST4, FHIP1B, MPC2, ZNF728, ST3GAL4, CLDN14, ASB14, TRIML2, EIF3H, SMARCD3, GDPD3, OR5B3, PPP1R1C, CAPNS1, MBIP, AARD, MSH3, SPATA32, H2AC6, NSA2, SHMT2, ZNF443, PROX1, MAML1, CCL14, RPUSD3, C1QTNF5, DEFA4, RIOK2, AADACL4, ZNF433, SVIL, STARD6, ATP1B3, SLC35D4, ZC2HC1B, TDP2, CCDC93, CDT1, ARHGEF10L, KRTAP1-4, PAAF1, TBXAS1, IGSF1, OR10J1, OR11H6, P4HA2, TAPBPL, UTP18, TOR1B, GPR31, SP8, FSHR, LXN, SMG6, TMEM278, ZNF253, HIGD2A, CAVIN4, TMEM231, WDR26, AADACL3, PINX1, CLXN, GOLGA6L2, ICA1L, OR2Z1, PPIG, KCNH5, RAB41, TM2D3, GGTLC2, TRHDE, UACA, CCL27, UGT2B7, PLIN4, TNFRSF17, RASA4, TPCN1, XRCC1, OR8B4, PSG7, COLGALT2, SAMSN1, OR10AD1, CYP4A22, PHC2, PRRC2B, ITGBL1, CLEC11A, CIBAR2, PMS1, SNRNP48, CELF2, SHOX2, FAM209B, PRIM1, TRIP10, H2AC12, KRTAP12-1, GRID2IP, YJU2, AUNIP, HELB, CCDC188, DNAH7, CCDC61, CPS1, KRT39, TARS3, EFNB2, RTTN, OCEL1, CKS1B, SERBP1, ZNF208, H3C4, MMP13, GGA1, LRCH4, RLN1, CHPF, KIR2DS4, PDCL2, DMC1, NUSAP1, HAND1, SIM1, DMBX1, CCT8L2, PCED1A, IGF1, TRPT1, GINS3, ZNF730, UCP1, UQCC6, ACER1, COPS4, NLRP11, DSG3, OR52N5, KRTAP5-4, ADHFE1, KARS1, BEGAIN, PCDHGB6, MUC13, ZNF141, C12orf57, FGG, ENTR1, LMF1, OR4D1, NDUFB1, TBL3, CCDC182, GJB4, TNIP2, NUP50, HNRNPCL3, MRPL17, MTMR11, RABAC1, ZNF98, RBM24, MRGPRX1, MNS1, AVPR2, CPA4, GCM2, RFPL2, ALG10, HES2, PANK4, PIGN, SWI5, SUPT4H1, NOLC1, CP, RASAL2, NTPCR, NLRP7, CATSPERZ, NDUFB8, RIT2, OR11G2, CPPED1, RAD18, C6orf118, PNLIPRP2, PCDHB7, SVEP1, POTEC, LRIG3, KRTAP9-2, DNAI1, TNFRSF1A, CCDC71L, MT1G, PMF1-BGLAP, GNB5, CES1, LYRM7, CPNE8, MED6, MRPS18A, KIR2DL1, MCHR1, PARP12, MLST8, INKA2, TSPAN15, ANO4, MUC5B, OR52N4, VSTM2A, OXR1, INHA, OR7A10, TCF12, CYP3A5, EIPR1, LUC7L, ADAM9, TMEM87B, OR5K1, VPS53, OR51M1, POMT2, BST1, IFT172, GPLD1, SPCS3, PEX2, PSORS1C2, AGFG2, TMEM179B, BLOC1S1, AZU1, CGB7, TREML4, LCT, ACOT7, CCL3, SMPDL3B, ZCCHC10, OR7G3, OXER1, LONP2, GPR158, DRC8, CASS4, COQ5, RRM2B, OR4X1, OR4C3, ITPRID1, BEST3, TM4SF1, DPF3, PLCB4, H1-5, POM121L2, UBXN6, OR8B2, KLHDC3, RAD17, SCOC, SIRT2, BCAS1, C18orf32, KIN, WDR43, MED22, TUBGCP2, LDB3, DCAF4L2, PTH2R, FGFR4, MRPL33, TRIM35, KRTAP5-9, MND1, CGB1, TGIF1, GTF3C6, ORC6, UHMK1, SNX1, MBL2, EIF4E2, ANO3, CHERP, NCDN, COPS2, IP6K3, EPC1, MLH1, GOLGA6L22, CYTIP, ZCCHC13, LAMC2, OR1J1, LTA4H, PDIA2, CD52, TM9SF2, CD5L, NEIL3, PLA2G4F, OR8A1, KRT6C, CFAP61, RASSF9, WFIKKN1, KRTAP4-6, CAMKK2, DNAH11, ASTL, P2RY14, GNE, CLPS, UCHL3, C1orf52, CABP5, HAGHL, FAHD1, JMJD4, MAP1LC3C, ARL5B, EIF4E, IFNA8, QTGAL, ACAT2, SETMAR, KMT5A, FAT3, TAS2R31, SOHLH2, TTC22, COPA, ARHGAP39, C19orf53, ALG10B, PROK1, TYW2, OR51G1, HDGF, HMGN3, TCIRG1, OR11H4, OR2C1, POP4, FAM133B, PDCD6IP, POM121L12, SVIP, DLGAP1, IL31RA, SPATA31A1, EGR3, PPP1R3C, GFRA4, RNF8, DHRS4, SLC3A1, AIMP1, RAB3C, DNAJC30, C11orf21, ZSCAN5B, IKZF1, PHF21B, GNG5, FAM13C, YIPF3, MCM8, DCDC2B, POLR2J2, MTREX, EXOSC5, ASAH1, NRBP1, IL31, TSTD3P, C11orf52, HELQ, FRG1, CCDC8, PRKRIP1, BLOC1S2, DIP2A, OR5I1, BTBD10, KCNN3, RIMS2, HSPB3, CYTH4, UGT2B17, NUAK2, EBI3, STAR, KRTAP12-4, RPS28, ABCC4, ANKRD30BL, LYRM4, TCL1B, KLHL32, SLC27A3, TARS1, OLFM3, IFNA17, LTBP1, MIA3, TPO, ATOH1, TMEM176B, MYNN, NGRN, SOWAHB, MAGEB1, KRT12, PHACTR4, PSG1, YWHAE, HDIP1, ADH1B, MICAL2, ARL6IP1, HPR, CTPS1, KRTAP5-3, ODAD2, ATP5MC2, NBPF9, ACVR2A, H4C2, OR4M2, SH3YL1, YAE1, LCN9, MOCOS, OR2M4, DAZAP2, OR51S1, ARMC12, PHLDA1, SNAPC1, XRCC2, LRSAM1, EFHC1, TOM1L1, SLC2A4, KRT10, OR10A3, MMP1, INTS7, SPATA31A6, BCAT2, RAET1G, RCOR3, GDF9, OLFML2A, CHAC2, AREL1, CHD3, ZFTRAF1, NDUFAF4, DEFA6, ESR1, MSX2, RCHY1, BTN2A2, EDN2, ARCN1, DNM3, PCDHGB2, SLC30A9, ARHGAP45, GRHPR, ABHD10, DUS3L, PRC1, DLL3, IL17RC, KRTAP9-9, CYB5D2, CTSW, POC5, AQP9, CAPZA2, NEMP1, CYLC2, AMY2A, DNAJB4, DEFB110, TAS2R40, XAGE3, CNGB3, CLCA4, ZNF718, SOX5, ZNF439, ALG8, TMEM95, ZNF823, PABIR1, F13B, POLR3H, UGGT1, PCCB, UROD, UFL1, LUZP4, PCYOX1, THG1L, LAPTM5, SLPI, DCDC2, SLC26A3, PSMD7, CST4, OR5T3, CYB5D1, CLN5, CTNND2, OR1N1, CLEC3B, ATP5PB, UGT1A9, LAMTOR4, SPNS3, LILRA3, ANKRA2, VN1R2, MED31, PGK2, MSGN1, PNLIPRP3, PDE6A, FAM180A, FCAR, AQP12B, TIMMDC1, CST9, RNFT1, GPATCH3, FUS, BEST2, MCOLN2, AWAT1, LGR6, GRXCR1, OMP, DHRS1, RORA, CHRND, BPIFC, ACTR3, CDH23, OR2T5, AMBP, BLTP1, SGCA, ACOD1, EIF2D, OR5H15, ITFG2, HINT1, OR6V1, RFC3, CFAP418, TAGAP, SCPEP1, OR10G4, CREB3L3, PDHA2, TBX4, ACP2, SLC71A1, MATN1, MRFAP1L1, GGT6, NELL2, SPACA3, RIPK3, EFL1, ZFP69B, POU5F1B, RASAL1, ATXN3, IFNL1, SMAD1, C1orf50, BTF3, OR2A2, ASB17, HIF1AN, OR56B4, TMEM202, FOXS1, H4C8, DYNC2LI1, THSD7B, IFT70A, UBA6, RSPH1, ZC3H3, APH1B, ZNF101, NKAPL, HOXB2, NVL, COMMD10, SLC37A4, BARHL2, OR2T3, SYCE1L, DNAAF3, INPP5B, RBBP5, KRTAP4-5, OXA1L, PTPRCAP, SMPD4, TRAK1, KIF9, CCDC183, EPX, PEX13, C12orf71, BBS4, POLR1F, OR8G1, HEATR6, PLA2G12B, FDX2, AIMP2, MMP9, WBP2, DCTN4, CASP8, ARHGAP20, COLEC10, FANCD2, PSMB1, IFIT1, CTSC, PRMT1, POLR2J3, LILRB1, TTC4, GDNF, CXorf65, SYNE1, TOMM70, RRN3, KIF14, COMMD8, RNF149, ABHD3, NR1H3, RACK1, SCGB1C2, LCN10, BHLHA9, HSF2, RABGGTB, SARS2, SZT2, IPPK, OPN4, SAMM50, BORA, OR4A16, KTI12, TEPSIN, R3HDML, OR4K13, SPDYE3, EXOC4, ARFIP2, C4orf51, TRMT10B, OR6N1, POLR3B, NR4A2, CEACAM20, CHI3L1, CDCA7L, WDR74, FAM229B, LEFTY1, RAD51AP2, FATE1, PSG4, NOTCH2, RNF34, TRUB1, SYCE2, MED20, GTPBP8, WDR77, ANK3, CDHR5, TAGLN3, CERT1, MTF2, TATDN3, HBS1L, AMBN, SPINK1, OR52K2, BIN3, ELMO3, INTS8, TMEM170A, RPS2, OR2A5, OPN5, DBX1, IQGAP3, CAV2, TXN2, IDH3B, TMC3, DLX3, WDR59, CALML3, INTS10, GCSAML, MRPL35, RFC2, NRSN2, MRRF, FKBP7, TEF, RBM8A, BCAR1, NACA, KBTBD12, ANK2, CLBA1, PDE6G, APCS, LATS1, C3, PNCK, GPNMB, ATL2, DEFB131A, DHFR, MRPS9, IGSF11, NDUFB10, COPE, BTNL8, LIMS2, SMIM7, PURG, TUBA3C, GCNT2, CACNA1I, TENM2, OR1N2, HSD17B4, FOLR1, KRTAP10-3, IFITM2, FOXD4L1, ADAMTS10, FCRL5, RAPGEF1, SLC5A10, C19orf38
Column: 12864_2020_7222_MOESM2_ESM.xlsx-TSI-Gene
Caption: Detection in Core-promoters” method, we obtained the core promoter sequences from a total of **2**  S2. Variants in each population

Genes (1680): CEACAM20, PRAC1, RRM2, NUP107, LIAT1, FAM25A, OR2C1, SLC51A, RPL24, LMAN2L, EIF3H, MTERF4, ARL1, OR51B6, MRPS11, ZNF99, ZCCHC4, H2AC1, CNGB3, TNNC2, RLN1, PTPN2, ITGAE, DMD, LCTL, SLIRP, BRK1, KLRC2, CCL22, KRTAP4-3, KIAA1210, EXOSC10, TRIM71, APMAP, FABP9, CTPS1, H2AC16, CFAP97D1, FBXO7, TMEM67, OR56B4, SLC12A6, NACA2, PHF5A, LCMT2, PRB1, TGM4, SBSN, OR52E8, SLC10A1, SH2D3C, GLOD5, SIGLEC1, KRTAP20-1, CRY2, CIBAR2, TK1, SERPINA9, FCRL4, SCRN1, C19orf18, CABP5, PLAAT2, RBM24, OR4C45, GPNMB, UGT1A4, MASP1, SRP19, EIF4EBP3, MUSK, NMS, GGTLC2, C22orf31, PCLAF, GRXCR1, SAFB2, CIB3, C15orf40, CCDC71L, COPS2, TMEM207, CDH23, APOH, ACTMAP, SOHLH2, PRSS55, LPXN, AKAP4, CALHM6, MIA2, HTR4, TRDMT1, DEF6, TM2D2, C5orf47, EVPLL, VOPP1, OR5T2, BHLHA15, FCHO2, KRTAP5-3, GH1, DYRK4, RGMA, GOLGA8H, LILRB2, PIK3CB, TMEM167B, MOB3C, RNASEH2A, SEL1L, C3orf18, GTPBP10, OR5H15, LRRC7, SNRPF, SNX1, RABGGTB, SP9, OR3A2, EIF3F, CCL13, PYDC2, RIPK3, CPA4, TFPT, ZNF519, OR5D16, ECH1, PDE3A, C19orf38, MYO1H, LYZL2, AGBL1, NBPF14, HTRA2, ARHGAP39, AZGP1, LGALS1, DCAF4L1, OR5K1, PPIAL4G, DNAJA1, CLEC11A, COIL, NIT1, NUDT6, HLA-DRB5, ETFB, HOXC5, COQ6, DEFB125, GOT1, CHL1, KRT73, CPSF4, TMEM120A, IGSF1, NUP54, DPF2, CHMP1B, OR2A2, FKBP11, ABCG5, DCAF11, RRM2B, UQCRHL, C5AR1, CHAC2, HTR3D, SCGB1A1, KRT83, RAET1G, CH25H, TUBB2A, PSG1, FDX2, OR5M1, SELENOF, EXOC7, TMPRSS11A, RIGI, FBXO3, POFUT1, DUT, POLR2J3, UXT, PCSK9, LOC728392, ANKRD54, RTP3, OR2W3, SLC5A9, PRIM1, OR10AG1, APOLD1, SNRNP200, RAMP3, IFNA8, TRIML1, TATDN3, UGT1A7, DNAL1, IFNA13, FAM209A, RIPK4, SOAT2, REP15, OR51A7, RPL23, BNIP2, KLHL6, BLOC1S2, AKR1C3, NBPF10, F2RL1, GZF1, L3HYPDH, SRP9, LRRC31, PP2D1, LYPD2, CHCHD5, SLC5A4, COXFA4, LEAP2, UNC93A, TREML2, ZDHHC11, H2BC1, OR4C11, KRTAP10-2, WFDC5, ERCC4, MSH3, OTOF, MATN1, KCNT2, PTPRE, ZNF90, MIEF2, IGFL4, BLZF1, ACVR2A, PIGK, SLC10A5, SNRPB, LIPI, ARMS2, HOXB2, CELA2A, SLCO6A1, CYP3A7-CYP3A51P, TMPRSS11D, NDUFAF7, ZNF33B, CD48, TAAR2, MADCAM1, TPH2, RBM22, ADAMTS15, CHCHD1, PRSS3, KRTAP4-6, SDR39U1, UTP18, HJURP, PI3, TYW3, RO60, OR5T1, RNASE8, SMYD5, C9orf78, CELA3B, MUC3A, RPS16, OR5T3, SMYD1, PRDM6, ZNF492, MED8, OR4L1, HCFC1R1, OR8K1, CHMP3, OR8H1, BTN3A2, PCDHB13, TRPM2, STMP1, RFX8, KRTAP5-6, RGS10, RAD18, CPB1, CLEC4D, OR2T3, RPF1, GHRHR, CD180, PLEC, QRICH2, MLIP, NDUFB10, PNLIPRP2, OPA3, S100A7, NDST1, ATP6V0A4, SCN10A, MRPL27, OR13C5, PLK1, OR7G3, PHB1, CEMP1, KCNJ18, CMA1, GOLGA6L7, KNSTRN, INKA2, LRRC52, SEMA3D, NPPB, FBH1, KIFBP, HAS1, MBIP, INO80E, UPP2, UBXN7, PDGFB, CR2, CHIT1, BTD, GOSR2, MINDY4, MIGA2, PACRG, CST4, DDX49, DEFB115, PRSS1, SCRN3, EPS8L1, OR2M4, PCED1A, SULT6B1, ODAM, H3C3, CACNA1I, PSMB3, KIR2DL1, OR10J1, FAM229B, INTS2, TAGAP, ZNF823, IL26, CPLX4, CCNH, OR52E4, TTC24, PLBD2, SPDYC, H2AC25, UBE2NL, SMTN, NPHS1, HRG, DEFB132, TMEM229A, NKG7, OR2M5, ALOXE3, DHRS4L2, BCKDHA, IL25, CLSPN, MED28, COQ3, IL17F, PRUNE2, H2AC6, PCDHGB2, KRTAP9-8, IGSF6, ADK, GPATCH4, OR5K3, ALPI, AASDHPPT, UGT1A3, ATP6V1E1, PRMT1, SRFBP1, ATP6V1B1, TCF20, TRIAP1, PM20D1, LILRA2, KRTAP10-11, MND1, STYXL1, WFDC6, MT1F, DENND1C, H2BC15, LMAN1, TMC3, SLC6A19, VN1R2, NR4A2, RPS3, DAAM1, ECE2, RGS4, PCSK5, MCTP2, AGAP5, CTRL, NAV3, SRGN, SIRPG, TMEM45B, ACAD9, GPR146, OR13C3, OR52E2, LILRA6, TSLIG1, KRTAP4-9, OR51S1, OR13C2, NHLH2, LEFTY1, THRSP, RSL24D1, FAM81B, DDX52, SERPINB10, OLFM4, ABHD11, DEFB112, NDUFA13, OR10A2, CHRND, PEX5, OR13D1, DPF3, OR5AC2, H1-10, OR10H5, SCN2A, RELCH, H2BC13, NKAIN2, OR6K3, OR11G2, BDNF, HSD17B7, ZNF671, ACADVL, KCNK18, OAZ3, IFNA16, PIK3R1, PRSS57, CYB5D1, SCAPER, GGNBP2, CLCA4, RHBG, CPZ, SLC30A6, TAS2R4, ZNF107, ANO10, ANKRD30BL, HBB, NLRP9, LYPD8, KRT5, RHO, MMP27, MEI1, AGMO, SYNPO2, TAS2R42, KRT79, DNAH7, DDX46, TMEM59, MAF, HOATZ, CDC14C, STAP1, ZAR1, NFAT5, USP4, ACMSD, CCDC138, USH1C, XAGE3, OR2T34, POM121L2, DEFB135, MVP, RETN, CNKSR1, KLK1, OR5M3, LIAS, ADH1B, RSKR, DPPA4, NPSR1, MUC13, GSTP1, PANX3, OR2A5, LILRA4, ADH7, ACOT13, DYNLRB1, AK7, SPINK4, MLF1, IFNK, OR8H3, C20orf96, FCN2, OR8B2, UPF3B, ITGB4, PITPNB, NR2F2, H2AC13, H1-8, ARHGAP11A, STPG4, OR1L8, NDUFAF2, TNFSF14, CCDC180, OXSM, TSGA10IP, CLEC4G, MRPL17, KRTAP17-1, CYP4A22, OR10A5, GPR158, DNA2, CEBPZ, IRX4, SNAP29, OR1N2, WDR74, THG1L, APOL3, H2BC26, CPS1, EXOG, PURG, LMTK1, SOX5, MC5R, RGS3, METTL21C, SPMIP7, ARPC2, GOLGA2, UNC80, KRTAP13-3, MOGAT2, ACTRT1, TMEM222, RBM19, NDUFB7, LOXHD1, TMEM88, SAAL1, KRTAP12-1, BPI, NR1H4, SNRNP40, ZNF799, CABP1, SMAP2, OR4C5, RXYLT1, GPR142, MED21, DHDH, GLI2, OR2T33, ARMC12, CTSC, CSN2, R3HDML, TRMT61B, TMEM161A, OR4D6, ZNF534, CASP1, FXYD6, TPO, ULBP2, MORC3, CER1, PTHLH, MT1A, CRNKL1, RBX1, DUSP29, H2AC14, SNRPG, EIF4G2, MYF6, SART1, OR6T1, TAS2R31, OR5H2, ANKRD45, PPBP, CISD1, GGA1, NPVF, DDX3X, MEX3A, KRTAP9-9, TSPAN31, OBI1, OR13F1, CCL14, TAS2R40, ATP6V0D2, ASAH2B, BUD23, TMC4, NSRP1, VPS50, AQP7, TIMMDC1, ALOX5AP, THEM5, LCN9, CTNNA2, MMP16, LRGUK, URAD, H2BC12, OR8U3, USE1, PTX4, ALOX15B, CWF19L1, MORC1, POLB, LIMCH1, CLEC2D, PRPF4, PADI3, EFCAB9, ZBTB6, TP63, SPMIP10, EXOSC5, KRT12, NT5C1A, KRTAP4-5, HDGF, SLC9A8, GPRC5D, BBS5, HCAR3, RAPGEF1, ARHGEF10L, EXOSC1, POLR1C, OR8K5, MYL1, CAPNS1, CYBRD1, NOP16, MRPL35, JMJD7-PLA2G4B, RBKS, ALDH1A2, GGA3, FASTKD2, OR5B3, PPAT, NOBOX, APOBEC1, CATSPERZ, MRPL44, CD2, GDAP1, RPUSD3, MT1G, C1orf226, OTOR, PGA3, UCHL3, BCCIP, POTEH, IFIT1, OR52B2, NDUFAF8, HK1, XAB2, PPP5C, LTBP1, CRYGB, PPID, MRPL47, WHRN, BPIFA3, LAIR2, NR1I2, GALNT1, TRIM64C, OR6C2, CD37, TAS1R3, CCL23, COL18A1, GADD45G, OR1A2, GP6, ABCF3, OR51I1, MRGPRX1, IFT38, PGLYRP3, SEC14L6, PSTPIP2, ZNF93, OR2T4, MED31, ZNF439, PEX39, GAB2, YIPF3, SLC39A5, OR9G9, CGAS, TAF7, TYW2, SDHC, SH2D2A, CELA1, OR2AG2, LRPAP1, CYP3A5, COL24A1, C7orf57, OR51M1, ACTR6, IL31RA, LINS1, OR5L1, CHRNA1, CYB5R2, SLC7A2, SFTPC, RPUSD2, CBY2, NFKB2, RGS7BP, KRTAP5-4, HAUS1, LILRA1, FAM170B, SLC35G3, H1-2, OR4D1, PCDHGA12, OR6C65, FHDC1, VSTM2A, F10, RBM8A, KDM4C, OTOL1, KLHDC7B, NUBPL, SNRPE, IFT172, NAA40, NUTM2G, SPACA9, OR10AD1, CCDC59, ID1, CCL2, OR10H3, ATP13A5, DEFB114, OR51L1, IKZF3, CXCL1, IFT70A, TBC1D32, RGPD1, C6orf89, MRPL16, CCDC8, GALT, RGPD5, BEST2, VN1R4, H2AC20, OR2M7, EVI5, LYZ, OR1D2, ABHD3, C3orf62, GLTPD2, GRID2IP, SETD6, AIMP2, CDH2, SCGB1C2, BLTP1, EPDR1, OR6N2, AP3S1, POC5, RGPD2, DNAAF2, TEX29, INTS4, UCHL1, MOV10L1, PSME1, TCL1B, HFE, GGCX, LDHAL6B, NCR1, RETREG2, SIRT1, STARD6, SPOUT1, PDE4D, SEC22A, IL1RN, ZNF584, TMEM101, OPN1SW, ZNF718, C5orf46, OR13C9, TMEM131, KCTD14, OR1M1, NRAS, NDUFAF4, OR10G2, KRTAP4-8, H2AC15, KRTAP13-4, NOL6, CFHR3, RPS11, TSEN34, CYP2A7, CRCP, MC3R, TARP, HOXB1, HELQ, LRIG3, DBNDD1, KRTAP10-1, ACOT7, OR11H4, CELA3A, NFASC, OR4A5, PTMA, LILRA3, UGT3A2, UGT2B28, LRP6, BICD1, RPL41, CD69, BCAR1, MIF, FGF13, UBE2E1, DMBT1, PSMC3IP, PSMB11, CDC45, CLPB, TPGS1, PEX14, EDARADD, RBP7, NBL1, ARFGAP1, IFNA6, CSTF3, WNT16, CD79A, BAGE, ARID5B, TP53AIP1, RBM14, MRPL34, POU2AF1, TMEM156, DIO1, H2BC18, BRD8, POLR3F, OR52E6, CEP290, DAOA, KRTAP9-4, NTRK1, SDAD1, OR10G4, PTPRQ, TTC5, RPL10A, KCNK10, DCXR, RAET1E, KATNIP, EXOSC2, MRPL45, UHMK1, OR4K13, MUC20, TLDC2, RCOR3, KLHL7, SUCLG1, SEC22C, CD52, DMPK, PBOV1, ALOX5, SLC6A5, JDP2, TBCA, NFX1, TMEM244, PARP11, RGR, SCGB2B2, OPRM1, USP17L7, EIF1AX, FIG4, OR4C3, DYNC2LI1, SLC13A5, CYP27C1, MT2A, ZDHHC12, MOGAT1, PLPP2, OR2T1, DLGAP1, SUMO1, TMEM114, MRPL30, TMA7, MEPE, SPACA3, GPN1, GOLGA6L22, CHRNE, GABRA4, OR2Z1, MIP, TAAR9, ZNF324B, PDPN, NDUFB4, WNT8B, ASH2L, LILRB5, CST7, GSTT1, DBI, C1QTNF9B, TVP23B, NHP2, COX8A, BCL2L13, OR56A3, GPR137, CDC27, IL17A, EXOSC9, RNASE10, WDR83OS, OR10R2, DEFB116, ISCA1, KRTAP20-3, OR6V1, CLTCL1, TMED5, SPANXN2, ADAR, CASP4, ARHGAP12, GPLD1, CCT6B, ZNF493, MATN4, IFIT3, BORCS6, KRTAP2-2, RPS19, SAXO2, IFNL3, TARS2, FAM209B, MIA, TOX4, IFNGR1, TCL1A, SLITRK6, GLA, PPIL6, OVGP1, NAPSA, CDK10, PDCD6IP, MRTO4, NLRP5, DEFB131A, HTR2C, SPATA25, PTGES, CAPNS2, KNCN, CASP5, C20orf141, PRB2, OCM, PHC3, PCDHB6, LIMD1, TFF3, CA6, NUP210L, TBX22, CENPI, HTR3B, KRTAP1-3, MSH4, ARFIP2, EFCAB7, BBS4, ROBO4, PHTF2, FBF1, CCL3, PKD1L2, OR7A10, RFPL2, STK31, KRTAP2-1, PTTG2, ATAD3A, SLC25A2, ADAM18, DPH3, COPS3, TMEM278, KRTAP3-1, NDUFV1, STON1-GTF2A1L, KANK2, H3C6, RPL10, BMP15, OR8J1, CADM2, DEFB113, KRTAP5-10, KIR2DL3, GLRX3, PHYH, TGM5, DCDC2B, PDCL2, KIF4B, SCP2D1, ZFAND1, CYP2E1, TARM1, KIF6, HIGD2A, IGHMBP2, H4C9, SPAG5, TRPM3, VPREB1, TUBAL3, KCNK2, WLS, AADAC, OR4C13, OR6J1, CGRRF1, LTA4H, SVIP, FDFT1, RPL37A, SDC4, OR11H6, TLR8, PGC, AKR7L, SH3D19, GALNT13, ODAD2, LRRC37B, RNF145, GPKOW, CD101, LGALS9C, OR1L1, LRP12, WDR5, H1-6, ETFRF1, RPS23, P2RX6, C18orf54, LOC730098, PCDHA5, CFLAR, PRSS16, CYLC2, OR52M1, KIF14, PRSS56, C16orf90, WDR70, SMIM22, CEACAM1, ADAMTS17, PSMD1, SLC38A6, CR1L, TFAP2A, XRCC2, HAO1, ULBP1, RIOK2, MSMB, SYCE3, IFT22, PTPA, KRT39, MUC12, TSPAN13, HOXC12, OR4A16, RNF17, GLB1L, POLR2E, CTBS, CLDN17, OTOA, CYP2C19, KIF15, SNX33, KRTAP4-2, MMP10, PECAM1, OOEP, ERP29, DMKN, NCOR1, TRIP4, TATDN1, ZNF430, MS4A6E, CELF2, RAD51B, ARPC3, FES, PMEL, CCDC117, VPS41, RPS13, YIF1B, DEFB129, DDX4, RAPGEF3, APOA4, ZNF888, CHRNA9, FAM180A, SIRPD, TSTD3P, CST2, OVCH2, OR52I1, AGXT, CCZ1B, COG4, OR51F1, DOK3, KLHL41, PSG8, RPS3A, H2AC11, DPP10, SEC14L1, SYNGR1, TP53I3, RPS8, SI, MED25, ARL6IP1, VNN2, IRF3, COLQ, KCNH1, LHB, HSF2, PFDN1, TUBA3D, ASPDH, CAND2, ZNF687, H3C1, PHACTR2, PIGP, PRTFDC1, GPRC5C, HDGFL1, TIGAR, UGT2B7, NPFFR1, CFAP107, H3C4, PSMD3, NIBAN3, CCDC9B, DNAJC17, PARVB, RAB2B, SLC25A32, HPSE2, NEU2, CCDC81, LRRIQ4, CSHL1, IGSF23, C10orf62, TEFM, MUCL1, NFYC, DEF8, TUBA3E, MBD4, SNRNP48, IFITM3, GAREM1, METAP1, MICOS10, DHODH, DCST1, TYW1B, GABRA2, CLPS, ANGPTL8, PID1, NEDD4, ADGRA1, CSTPP1, VPREB3, PCDHGC4, FAT3, MYNN, CNOT6L, SPINT3, IFNA1, ZNF100, H4C8, MUC2, DNASE1L3, SLC4A11, LUZP4, ARG1, HNRNPCL4, RPS24, SLAIN2, CYP19A1, SLFN12L, APTX, ARHGAP9, CCDC66, AOC2, MRPS10, OR1B1, RAB3GAP1, CELA2B, COPE, OR6K6, CFAP126, AMPD2, OR4X2, LOX, C11orf21, CCL4, IL18BP, GBA2, KRTAP7-1, FGD6, CLDN5, H4C3, ENPP2, OR9K2, MRPL18, ZNF705A, PRSS33, MRPL22, ACSL5, ERAL1, PITRM1, ROBO2, CCDC12, BARHL2, CTRB2, FABP6, RGS2, CD86, FGFRL1, TAS2R30, MRM2, CAP1, PWP2, PCDH11X, PTPRA, CIRSR, POSTN, CDK5RAP3, DHFR, MMP7, CDK15, CXCL9, TPP1, NUDCD2, ABCD4, OR8H2, LGR6, OR10G7, AADACL4, RTTN, SPATA22, HDAC3, CYP2B6, SPATA13, NUP205, CRIM1, PCNT, ING3, KRTAP5-11, OR2T12, OR5AK2, KRTAP2-3, XKR4, PET100, KRTAP4-7, DNAJC30, ZNF730, ESRRB, UBAC2, MOBP, MINDY2, SEMG1, OR1E1, ACSS2, CBLB, SUPV3L1, IFITM2, GRB10, IFNA17, PCDHB9, RESP18, ULBP3, OR2A25, PADI6, OR10H4, OR2T27, H4C6, GTPBP4, LATS1, OR4Q3, OR52R1, SIM1, SPTLC3, DNAJA4, NOP10, TAAR6, ECI2, CYP2A13, CHRNG, TMEM273, H2AC12, LYRM2, TRPC7, RNASE11, AFG2A, H4C2, HCRT, TSGA10, PPIA, SMIM7, TRAIP, ZSCAN5B, GTF2H3, OR10G9, HELT, GORASP1, OR4N4, SNX31, ABCG8, C1orf52, DMBX1, KRT37, COL9A1, RHCG, RPS10, DCP2, TMEM223, OR4C16, RC3H1, OR52N1, CEACAM18, DNASE2B, KRTAP21-2, NOP53, DTWD2, EIF2B1, CYB5D2, TLE5, YAE1, FUCA1, ASB16, ACAD8, RPS6KA1, TM4SF20, HELB, FAM133B, PLA2G4E, ABTB1, GFPT2, CASP8, UACA, CCDC112, CLEC17A, KRTAP10-5, CCDC188, RPL11, HBZ, TMPRSS11F, OR3A1, INAVA, UGT1A9, PCDHGB6, ITIH4, NUP35, SNORC, UTP14C, METTL13, CDRT15, UTS2, LRRC74A, SPRYD3, TRPM4, H3C13, ZNF653, TUBB4B, ADAMTS20, VPS33A, KRTAP10-6, DAD1, DIPK2B, TM2D3, CYTIP, OR10K1, BCL7A, TPP2, NEIL3, OR52N4, GFRA1, SNU13, USP54, NAV2, MT1X, DHRS4, API5, KRTAP3-2, AFG1L, ZNF404, USP17L2, PCDHB11, ZNF429, RAB36, CD320, OR52N5, HP, SLC2A11, MSGN1, KRTAP1-5, OTUD7B, KANSL2, TJP2, CAMKK2, OR4K15, KRT77, LILRB3, OR52I2, DCHS2, ITGA2, PDE1B, ZNF286A, OR2B11, EDAR, DYNLT2, FABP2, HBM, AMZ2, GSTM2, KRTAP13-2, PSG6, GZMK, OR14C36, CRLS1, PSPN, CFHR4, SPINK5, OR51A2, OR4C15, INO80C, IQCF2, ZNF695, SOFU1, TMED6, LCE4A, GINS2, GUCA2B, ABL2, ISG15, FSTL1, SHBG, PCARE, DTNA, OR4D2, OR1J1, SH3BGR, COQ5, FAHD1, ZNF626, FRMD1, SLMAP, CWF19L2, RAD17, CDA, CAST, GORAB, NXT2, SMIM21, KRTAP15-1, OR1D4, AQP12B, SPATA31D1, TUBB8, OR5H6, MMP9, PUS10, CYP2D6, TRIM64B, UROS, GAPDHS, TMEM92, OR4X1, OR1Q1, FIP1L1, C4orf51, RAB6D, ZNF141, OR9Q2, OR5AR1, GPR174, MYBPC1, PTPRB, KRTAP22-1, PRKAG3, NNAT, KRTAP10-3, SERINC3, ING4, OPN5, ZNF735, KRTAP5-5, TAS1R2, KGD4, TTLL2, KLF7, CSMD3, FGFR4, PRB4, MYCT1, DNAJC4, TCERG1, PCDHGB4, VPS26A, RFLNB, PGBD3, NOTCH2, OR2T6, NEMP1, EBNA1BP2, ABI3BP, KRTAP10-7, HBS1L, CIITA, FSHR, INSC, CCDC89, C12orf71, AGL, NUFIP2, PCDHGB5, CIDEA, SYF2, H3C11, LTK, DTD2, KRTAP10-8, XCL2, PPA2, CAMTA2, REM2, SP8, EPC1, RNF151, OLFM3, ASTL, FRMPD2, FOXA1, SLC25A3, SHQ1, RPF2, TYROBP, OR5A1, EIF4A2, PSG7, OR1S1, TUFT1, MYOF, KRTAP10-4, MST1, CD163L1, TREM2, REC114, RAD51AP2
Column: 12864_2020_7222_MOESM2_ESM.xlsx-CLM-Gene
Caption: Detection in Core-promoters” method, we obtained the core promoter sequences from a total of **2**  S2. Variants in each population

Paper: PMC7706239 (part 3 of 6)
